Paper: PMC2118597
Gene lists read by software from the paper's tables and supplementary files (Rummagene). Names were converted to human gene symbols, whatever the organism studied; row order is not kept.

Column: jem2041441.nxml--Antigens
Genes (10): IL3RA, ENPP3, CD14, CD207, NCAM1, CD4, CD19, MBP, FUT4, CD8A
